Paper: PMC11733851
Source: Rummagene, which extracts columns of genes from supplementary tables. Genes are given as human symbols even where the study used another organism, and not in the table's order.

Column: AJCO-21-77.nxml-TABLE_1-Probe
Genes (20): TREM1, ADA, CD274, C6, CMA1, CRP, DMBT1, CXCL8, CTSW, MME, CCL25, TNF, FN1, S100A8, SAA1, CXCR2, CCL15, USP9Y, CXCL5, IL1B
